Source: Rummagene, which extracts columns of genes from supplementary tables. Genes are given as human symbols even where the study used another organism, and not in the table's order.

Genes (141): ACADSB, ACKR2, ACTN1, ADCY6, AGPAT5, AJUBA, AKAP6, ALDH5A1, AMACR, AQP11, AQP9, ARHGAP29, ATF6, AXIN1, BCKDHB, BHMT, BMPR2, BNIP2, BRD3, BRIP1, CA14, CAMK2D, CARM1, CCNG1, CD46, CELF1, CHD4, CHPF2, CKAP4, COL1A1, COL5A1, CRADD, CRYL1, CSNK1D, CTH, CYP2C8, CYP3A4, CYTH2, DNMT1, EIF3E, F13B, F7, FDX2, FGD4, FH, FLOT1, FMO4, FOLH1, FRS2, G6PC1, GABARAPL1, GCLM, GLYAT, GNG7, GYS2, HEY2, HMBOX1, HNMT, HPRT1, HSD11B1, HTRA1, IGFBP1, INPP4A, INSIG2, IYD, JMJD1C, KDM6A, KHDRBS3, KIFC3, KLKB1, KYNU, LEPR, LGR4, LMBRD1, LRP1, MAOA, MAP3K11, MAPK8, MBTD1, MCEE, MET, MMP15, MRPL39, MRS2, MYH9, NECTIN3, NELFB, NET1, NT5C2, NUDT13, NUP160, NUP62, ORC4, OVGP1, PANX1, PAPSS2, PDSS1, PFN1, PIGV, PIK3C2G, PIK3R2, PIK3R4, PKN2, PLCG1, PNKP, POT1, PPA1, PPARGC1A, PRDX6, PRKAB2, RAD50, RAP1GAP, RB1CC1, RDH16, RNF125, RUNX1, SCN8A, SETD1A, SHC1, SKP1, SLC35C1, SLC7A9, SLCO1B1, SMARCA4, ST3GAL2, SUCLG2, TAF11, TAF1D, TEC, TFDP2, TJP2, TOMM70, TRAF7, TRMT10A, TTC21B, TTR, UGT1A10, UGT1A9, VHL, WASL, ZFP1
Column: Data_Sheet_7.XLSX-supplementary_file12-Genes
Caption: a public repository of curated and dynamic models of biological processes (Slenter et al., 201**7**)  List of pathways enlisted with the WikiPathway IDs and corresponding identified genes from ANGPTL8 co-expression genes module in them  Click here for additional data file

Genes (112): ABCB11, ACTN1, ADCY6, AGL, AGPAT5, AJUBA, ALDH6A1, ALG13, AQP9, ATF6, AXIN1, BCKDHB, BCL3, BET1L, BHLHE40, BHMT, BRIP1, CARM1, CASP4, CD46, CDC40, CHD4, CHP1, COL1A1, COL3A1, COL5A1, CRADD, CSNK1D, CTH, CYP3A4, CYP4V2, DBT, DERA, DIP2A, DMGDH, DNAJC19, DNMT1, F7, FGD4, FRAT2, FRS2, GATAD2A, GCLM, GIT1, GNE, GNG7, HEY2, HSD17B11, IGFBP1, INPP4A, JMJD1C, KLKB1, LIMK2, LRP1, LRP10, MAOA, MAP3K20, MAPK8, MBTD1, MCCC1, MCEE, MDM4, MET, MMP15, MRPS30, MYH9, MZF1, NAPEPLD, NFX1, NOL9, NUDT16, NUP153, NUP160, NUP43, NUP62, OPN3, ORC2, PAH, PAPSS2, PFN1, PIGN, PIK3R2, PIP5K1C, PLCG1, POT1, PPARGC1A, PRKAB2, RAD50, RAPGEF1, RB1CC1, RNF125, SCN8A, SELENON, SHC1, SIKE1, SKP1, SLC35C1, SLCO1B1, SMARCA4, SNRNP48, SPON2, STK3, SUCLG2, TAF11, TFDP2, TMX3, TTC21B, UBR2, UGT1A9, WASL, YES1, ZNF429
Column: Data_Sheet_7.XLSX-supplementary_file12-Unnamed_2

Genes (86): AADAT, ABCB11, ACTN1, ADCY6, ADHFE1, ATF6, AXIN1, BAAT, BHLHE40, BHMT, CASP4, CDC40, CEP57, CLDN12, COL1A1, COL3A1, CSNK1D, CYP2C8, CYP3A4, DMGDH, DNMT1, EPB41L5, F13B, F7, FDX2, FH, FRAT2, FUZ, GATAD2A, GCLM, GNG7, GPR52, GRHPR, HYKK, INPP1, INPP4A, KDM6A, LIMK2, LRP1, MAN2A1, MAP3K11, MAPK8, MCCC1, MDM4, MMUT, MYH9, NT5C2, NUP153, NUP160, NUP62, ORC2, PIGO, PIK3R2, PIK3R4, PIP5K1C, PLCG1, PPARGC1A, PRDX6, PRKAB2, PTCD3, PTPRK, RAPGEF1, RB1CC1, RDH16, SCAI, SEPSECS, SETD1A, SHC1, SIKE1, SKP1, SLC19A2, SLC35A3, SMARCA4, SMARCD1, ST3GAL2, SYNPO, TAF11, TFDP2, TFPI, UGT1A9, VHL, WASL, YES1, YKT6, ZKSCAN1, ZYX
Column: Data_Sheet_7.XLSX-supplementary_file12-Unnamed_3

Genes (63): ABR, ACADSB, AGMO, AHCYL2, ALG10B, AMACR, AXIN1, BAAT, BHMT, CDK5RAP2, COL3A1, COL5A1, CYP3A4, CYP4V2, DIP2A, DNMT1, F7, FMO4, FOXN3, G6PC1, GCLM, GLCE, GLYAT, GNG7, GOLGA2, HNMT, HPRT1, IMPA1, LCLAT1, LEPR, LIMK2, MAP3K11, MET, MMUT, NAPG, NELFB, NUP153, NUP160, NUP43, PALS1, PFN1, PIK3R2, PIK3R4, PIP5K1C, PKN2, PLCG1, PPARGC1A, PRKAB2, RAD50, RAPGEF1, SELENON, SERPINC1, SHC1, SKP1, SLC19A2, SMARCA4, STK3, SUCLG2, TFDP2, VHL, WASL, YES1, ZNF302
Column: Data_Sheet_7.XLSX-supplementary_file12-Unnamed_4

Genes (48): AADAT, ABCB11, AHCYL2, ANGPTL8, AXIN1, BAAT, BHLHE40, CHP1, COL3A1, CYP2C8, DBT, ELP2, F13B, GLYAT, GYS2, IGFBP1, LEPR, LGR4, LIMK2, MAN2A1, MCCC1, MDM4, MET, MTM1, NAPG, NUP160, NUP43, PAF1, PIK3R2, PIK3R4, PIP5K1C, PKN2, PLCG1, PLXNA1, PPARGC1A, PRKAB2, RAD50, RAPGEF1, RBBP6, SHC1, SKP1, SLC7A9, TAF11, TUBGCP3, USP34, WASL, WDR19, ZNF621
Column: Data_Sheet_7.XLSX-supplementary_file12-Unnamed_5

Genes (29): ARHGAP29, AUH, BAAT, BHLHE40, CCNG1, CD46, CDC40, CDK5RAP2, EPB41L5, F13B, G6PC1, GYS2, HPRT1, LCLAT1, MBD1, MET, MMUT, NUP43, OPN3, PIK3R2, PIK3R4, PIP5K1C, PLCG1, PRKAB2, RAB3GAP2, SKP1, TADA1, TFPI, ZNF383
Column: Data_Sheet_7.XLSX-supplementary_file12-Unnamed_6

Genes (22): AGL, AXIN1, BDH2, BHMT, C9orf72, CCNG1, CYP4V2, G6PC1, GCLM, GDPD5, GIT1, GNG7, IMPA1, LIMK2, LRP1, NAPG, OPN3, PIK3R2, PIK3R4, RAPGEF1, SMARCD1, ZNF254
Column: Data_Sheet_7.XLSX-supplementary_file12-Unnamed_7

Genes (16): ABR, AXIN1, CHD4, G6PC1, GNG7, HNMT, HPRT1, LCLAT1, MAP3K11, MYH9, NAPG, PPARGC1A, PRDX6, RAPGEF1, TMT1A, ZYX
Column: Data_Sheet_7.XLSX-supplementary_file12-Unnamed_8

Genes (13): AUH, AXIN1, BAAT, CYP2C8, FLOT1, GATAD2A, GIPC1, LCLAT1, MAP3K11, NUP43, PPARGC1A, SHC1, TMT1A
Column: Data_Sheet_7.XLSX-supplementary_file12-Unnamed_9

Genes (8): COL3A1, FLOT1, JADE3, LRP1, NAA40, PIK3C2G, PPARGC1A, RAPGEF1
Column: Data_Sheet_7.XLSX-supplementary_file12-Unnamed_10

Genes (5): CYP2C8, LCLAT1, PIP5K1C, SHC1, SLC19A2
Column: Data_Sheet_7.XLSX-supplementary_file12-Unnamed_11

Genes (72): ABCB11, ACTN1, ANGPTL8, ARHGAP5, ATF6, AUH, AXIN1, BAAT, BHLHE40, BHMT, BMPR2, C9orf72, CARM1, CHD4, COL1A1, COL3A1, COL5A1, CTH, CYP2C8, CYP3A4, CYP4V2, DIP2A, ELP2, EPB41L5, FGD4, FH, FLOT1, FMO4, FRS2, G6PC1, GATAD2A, GCLM, GIPC1, GLYAT, GNG7, GYS2, HNMT, HPRT1, IGFBP1, INPP4A, JADE3, KDM6A, MAOA, MAP3K11, MAPK8, MBTD1, MCCC1, MET, MMUT, MYH9, NAA40, PFN1, PIK3C2G, PIK3R2, PIK3R4, PIP5K1C, PLCG1, PPARGC1A, PRDX6, PRKAB2, RAPGEF1, SETD1A, SHC1, SLC16A2, SLC19A2, SLCO1B1, SMARCA4, SMARCD1, TADA1, UGT1A10, UGT1A9, ZYX
Column: Data_Sheet_4.XLSX-Sheet1-Gene
Caption: number of co-expressed genes. The analysis was performed using DisGeNET database (Team, 2017a) version **4**  List of genes to SNPs analysis performed on the selection of genes from ANGPTL8 genes co-expression module  Click here for additional data file

Genes (9): BHLHE40, DEPP1, IGFBP1, MID1IP1, PPARGC1A, SDF2L1, TFPI, VPS18, YKT6
Column: fphys-09-01841.nxml--Gene_Symbol
Caption: co-expression network which means they are the most strongly co-expressed genes with it (Table **2**)  Neighbors of ANGPTL8 in its co-expression networkTFPIIGFBP1YKT6PPARGC1AMID1IP1C10orf10BHLHE40VPS18SDF2L1

Paper: PMC6309236
